Paper: PMC9942844 (part 3 of 3)
Gene lists read by software from the paper's tables and supplementary files (Rummagene). Names were converted to human gene symbols, whatever the organism studied; row order is not kept.

Column: pnas.2218118120.sd01.pdf-22-Unnamed_3
Caption: Dataset S01 (PDF)  Click here for additional data file
Genes (8): KAT6B, MTA2, KAT7, MTA3, KAT8, MTA1, MTF2, KAT6A

Column: pnas.2218118120.sd01.pdf-23-Unnamed_3
Caption: Dataset S01 (PDF)  Click here for additional data file
Genes (7): NAP1L3, EEF1AKMT1, NCOA3, NAP1L2, HEMK2, NCOA1, NAP1L4

Column: pnas.2218118120.sd01.pdf-24-Unnamed_3
Caption: Dataset S01 (PDF)  Click here for additional data file
Genes (9): PARP2, NCOR1, NCOR2, PARP1, PADI4, NR0B2, NCOA6, NSD1, PAX5

Column: pnas.2218118120.sd01.pdf-25-Unnamed_3
Caption: Dataset S01 (PDF)  Click here for additional data file
Genes (8): PCGF1, PAXIP1, PBRM1, PCMT1, PCGF3, PCGF2, PCGF5, PCGF6

Column: pnas.2218118120.sd01.pdf-26-Unnamed_3
Caption: Dataset S01 (PDF)  Click here for additional data file
Genes (8): JADE3, PHF11, PCNA, PHF1, PHF13, PHF14, PHF12, JADE2

Column: pnas.2218118120.sd01.pdf-27-Unnamed_3
Caption: Dataset S01 (PDF)  Click here for additional data file
Genes (9): PHF23, POLR2B, PHF8, PHF3, JADE1, PHF21A, PML, PHF20, PHF19

Column: pnas.2218118120.sd01.pdf-28-Unnamed_3
Caption: Dataset S01 (PDF)  Click here for additional data file
Genes (9): PRDM11, PRDM12, PRDM1, PRDM14, PRDM10, PPARGC1A, PRDM16, PRDM2, PRDM13

Column: pnas.2218118120.sd01.pdf-29-Unnamed_3
Caption: Dataset S01 (PDF)  Click here for additional data file
Genes (9): PRDM8, PRKAA1, PRDM4, PRKAA2, PRDM5, PRMT1, PRDM9, PRMT2, PRKCD

Column: pnas.2218118120.sd01.pdf-30-Unnamed_3
Caption: Dataset S01 (PDF)  Click here for additional data file
Genes (8): PRMT8, PSIP1, PRMT3, PRMT5, PYGO1, PYGO2, PRMT7, PRMT6

Column: pnas.2218118120.sd01.pdf-31-Unnamed_3
Caption: Dataset S01 (PDF)  Click here for additional data file
Genes (10): RBBP7, RCOR3, RING1, RCOR2, RERE, RBBP4, RNF2, RCOR1, RBBP5, RAG2

Column: pnas.2218118120.sd01.pdf-32-Unnamed_3
Caption: Dataset S01 (PDF)  Click here for additional data file
Genes (9): RUVBL1, RUVBL2, RNF6, RNF40, RSF1, SAP18, RNF20, RPA3, RPA1

Column: pnas.2218118120.sd01.pdf-33-Unnamed_3
Caption: Dataset S01 (PDF)  Click here for additional data file
Genes (8): SETD7, SATB2, KMT5A, SCML2, SETD5, SATB1, SETD3, SETD2

Column: pnas.2218118120.sd01.pdf-34-Unnamed_3
Caption: Dataset S01 (PDF)  Click here for additional data file
Genes (9): SIRT2, SIN3B, SIN3A, SIRT4, SIRT5, SIRT1, SFMBT2, SIRT3, SFMBT1

Column: pnas.2218118120.sd01.pdf-35-Unnamed_3
Caption: Dataset S01 (PDF)  Click here for additional data file
Genes (9): SIRT6, SIRT7, SMARCA4, SMARCB1, SMARCA5, SMARCA1, SMARCA2, SMARCAD1, SMARCAL1

Column: pnas.2218118120.sd01.pdf-36-Unnamed_3
Caption: Dataset S01 (PDF)  Click here for additional data file
Genes (8): SMYD3, SMARCD2, SMARCC1, SMARCE1, SMYD1, SMARCD1, SMYD2, SMARCC2

Column: pnas.2218118120.sd01.pdf-37-Unnamed_3
Caption: Dataset S01 (PDF)  Click here for additional data file
Genes (7): SRCAP, SUZ12, SUV39H2, SUPT16H, SUDS3, SUV39H1, SSRP1

Column: pnas.2218118120.sd01.pdf-38-Unnamed_3
Caption: Dataset S01 (PDF)  Click here for additional data file
Genes (6): TDRD3, TAF3, TET1, TET2, TAF1, TBL1X

Column: pnas.2218118120.sd01.pdf-39-Unnamed_3
Caption: Dataset S01 (PDF)  Click here for additional data file
Genes (9): TRIM24, UBE2A, TRRAP, UBE2B, TLK1, TRIM33, TLK2, TRIM28, UBE2E1

Column: pnas.2218118120.sd01.pdf-40-Unnamed_3
Caption: Dataset S01 (PDF)  Click here for additional data file
Genes (8): UHRF1, BLTP3A, WDR5, KDM6A, USP51, USP22, UHRF2, UBE2I

Column: pnas.2218118120.sd01.pdf-41-Unnamed_3
Caption: Dataset S01 (PDF)  Click here for additional data file
Genes (8): YEATS4, WDR82, WDR54, ZCWPW1, WNT5A, NSD2, ZFPM1, NSD3
